Paper: PMC10589300
Source: Rummagene, which extracts columns of genes from supplementary tables. Genes are given as human symbols even where the study used another organism, and not in the table's order.

Column: 41467_2023_42371_MOESM11_ESM.xlsx-Supplementary_Table_9-Unnamed_1
Caption: determine the biological identity of each cluster, we performed differential expression analyses (Supplementary Data **9**)  Supplementary Data 9
Genes (657): ACOT7, ACTA2, ACTB, ACTL6B, ADISSP, ADM, AFDN, AIG1, AK1, AKAP9, ALDH9A1, ALDOA, AMER2, ANK3, ANP32B, ANP32E, ANXA1, ANXA2, ANXA5, AP1S1, APLP1, APOC1, APOE, APP, ARHGAP18, ARHGAP5, ARK2C, ARL4C, ARL6IP1, ARL6IP5, ARL6IP6, ASCL1, ASPH, ASPM, ATAT1, ATCAY, ATP1A3, ATP1B1, ATP6V0B, ATP6V0E1, ATP6V1C2, AURKA, AURKB, B2M, BASP1, BDH2, BEX1, BEX2, BHLHE22, BICD1, BIRC5, BNIP3, BTBD8, BTG2, BUB1, BUB1B, BUB3, C12orf75, C14orf132, C1QL4, C1QTNF4, C21orf58, CA4, CACNA2D1, CADM1, CADM2, CADPS, CALB2, CALM1, CALM3, CAMK2N1, CAMK4, CARHSP1, CAV1, CAVIN1, CBLN2, CCDC112, CCDC28B, CCDC34, CCDC88A, CCDC90B, CCK, CCL2, CCN1, CCN2, CCNA2, CCNB1, CCNB2, CCND1, CCNG2, CCNI, CD200, CD44, CD47, CD59, CD63, CD82, CD9, CD99, CDC20, CDCA2, CDCA3, CDCA4, CDCA5, CDCA8, CDK1, CDK5R1, CDK6, CDKN1C, CDKN3, CDT1, CELF3, CELF4, CEMIP2, CENPA, CENPE, CENPF, CENPK, CENPU, CENPW, CEP126, CEP170, CETN2, CFAP126, CFAP20, CFAP276, CHD7, CHD9, CHGA, CHGB, CIMAP3, CITED2, CKAP2, CKAP2L, CKAP5, CKB, CKS1B, CKS2, CLASP2, CLIC1, CLSPN, CLU, CMC2, COCH, CORO1C, COTL1, COX7A2, CPE, CRABP1, CRH, CRMP1, CRYM, CSPP1, CSRNP3, CST3, CTNNB1, CTSB, CTSV, CXADR, CXCL2, CXCL5, CXXC5, CYP1B1, DAAM1, DBN1, DCX, DDIT3, DDIT4, DDX39A, DEK, DEPDC1B, DHCR24, DHFR, DLGAP5, DLL1, DLL3, DLX5, DMKN, DNAJA1, DNAJB6, DNAJC9, DNER, DNMT1, DPYSL2, DPYSL3, DRAXIN, DSC2, DST, DSTN, DTD1, DTYMK, DUT, DYNC1H1, DYNC1I2, DYNLT1, EAF2, ECEL1, ECRG4, ECT2, EDN2, EDNRB, EFEMP1, EFEMP2, EIF4G2, ELAVL2, ELAVL3, ELAVL4, EMP3, ENC1, ENHO, ENO1, ENO2, EPHB1, EPHB6, ERO1A, ERV3-1, EVL, F3, FABP5, FABP7, FAM162A, FBXO5, FBXW7, FDX1, FEN1, FEZ1, FHL1, FHL3, FNBP1L, FOXM1, FSCN1, FSTL1, FTH1, FTL, FXYD6, GABBR2, GAD2, GADD45A, GADD45B, GADD45G, GAP43, GAPDH, GDAP1, GDAP1L1, GDI1, GFAP, GINS2, GJA1, GLCCI1, GNB3, GNG11, GNG2, GNG3, GPC2, GPM6A, GPM6B, GPR37L1, GRIA2, GRP, GSTA4, GTSE1, H1-10, H1-2, H1-3, H1-4, H2AC11, H2AC14, H2AC16, H2AC20, H2AX, H2AZ1, H2AZ2, H3C2, H3C4, H4C3, HDAC2, HEATR5A, HELLS, HES4, HES6, HIPK2, HLA-A, HLA-E, HMGA1, HMGB1, HMGB2, HMGB3, HMGN2, HMMR, HNRNPA2B1, HOPX, HP1BP3, HPD, HSD17B11, HSPB1, IFI27, IFI27L2, IFI44, IFITM3, IFT57, IGFBP2, IGFBP5, IGFBP7, IGFBPL1, IGFL2, ILF2, INA, ING4, INSM1, ITGA2, ITM2C, JAG1, JPT1, JUNB, KALRN, KIF11, KIF15, KIF1A, KIF20B, KIF22, KIF23, KIF2C, KIF4A, KIF5A, KIF5C, KIFAP3, KIFC1, KLC1, KLF6, KLHDC8B, KLHL35, KMT2E, KNL1, KNSTRN, KPNA2, KRT18, LAMP2, LAPTM4A, LDHA, LGALS1, LGALS3, LHFPL6, LHX2, LHX9, LIPA, LMNA, LMNB1, LMO1, LSAMP, LSM5, LUC7L3, LY6H, LYPD1, MAB21L1, MACIR, MACO1, MAD2L1, MAP1B, MAP1LC3A, MAP2, MAP6, MAPK10, MAPRE3, MAPT, MARCKS, MARCKSL1, MATN3, MCM3, MCM4, MCM6, MCM7, MEST, MEX3A, MEX3B, MGP, MIS18BP1, MKI67, MLLT11, MND1, MSX2, MT2A, MT3, MXD3, MYCBP2, MYL9, MYT1L, MZT1, MZT2B, NASP, NCAM1, NCAPG, NDC80, NDRG2, NEFM, NEK2, NELL2, NES, NEUROD1, NFIA, NFIB, NHLH1, NHLH2, NICOL1, NKAIN3, NKAIN4, NLRP1, NMB, NNAT, NOVA1, NREP, NRN1, NRXN1, NSG1, NSG2, NTRK2, NUCKS1, NUDT4, NUDT9, NUF2, NUSAP1, NXPH4, OCIAD2, OIP5, OLFM1, OLFML3, OPN3, ORC6, PAFAH1B3, PAK3, PAPSS1, PBK, PBX1, PBX3, PCDH17, PCLAF, PCMT1, PCNA, PCP4, PCSK1N, PEG10, PGK1, PHC2, PHF14, PHLDA1, PIF1, PIMREG, PJA1, PKIA, PLAAT3, PLAC9, PLD3, PLK1, PLK2, PLP2, PLPPR3, PLTP, PMP22, PNOC, PODXL2, POU3F1, POU3F3, PPFIA2, PPM1K, PPP1R14B, PPP1R1B, PPP2R2B, PRC1, PRCP, PRDX2, PRKDC, PRMT2, PRNP, PRR11, PSAP, PSME1, PSRC1, PTMS, PTN, PTPRS, PTTG1, RAB11FIP1, RAB33A, RAB3A, RACGAP1, RAD21, RAD51AP1, RAI14, RAN, RASD1, RBFOX2, RBP1, RBPJ, RCOR2, REPIN1, RERE, RFC4, RFX4, RGMB, RGS16, RHOBTB3, RHOC, RIC3, RIPPLY3, RIT2, RNASEH2A, RND3, ROBO1, ROBO2, RPA3, RPAIN, RPGR, RPRM, RPS8, RSF1, RSPO1, RTF1, RTN1, RTN3, RTN4, RUFY3, S100A10, S100A11, S100A13, S100A4, S100A6, SAT1, SBK1, SCG2, SCG3, SCG5, SCN3A, SDC2, SELENOM, SERPINF1, SERPING1, SERPINI1, SERTAD4, SEZ6, SFRP4, SGO1, SGO2, SH3BP5, SINHCAF, SLC17A6, SLC1A3, SLC3A2, SLC6A8, SMARCA4, SMC2, SMC4, SMYD3, SNAP25, SNCA, SNRPB, SNX31, SOBP, SOCS3, SOD1, SOX11, SOX4, SPARC, SPARCL1, SPATS2L, SPC25, SPINT2, SPTSSA, SRGN, SRM, SRRM3, SRRM4, ST18, STMN1, STMN2, STMN3, STMN4, SUB1, SYNPR, SYP, SYT1, SYT4, TACC3, TAGLN, TAGLN2, TAGLN3, TAL2, TCF12, TERF2IP, TESC, TFAP2B, THSD7A, TIMP1, TLCD3B, TM7SF2, TMEM205, TMEM35A, TMEM38B, TMEM59L, TMOD3, TMPO, TMSB10, TMSB15A, TMSB4X, TNC, TNFRSF11B, TNFRSF12A, TOP2A, TPBG, TPI1, TPM1, TPM2, TPPP3, TPX2, TRIM2, TROAP, TSC22D1, TSPAN13, TSPAN2, TSPAN7, TTC3, TTLL7, TTYH1, TUBA1A, TUBA1B, TUBB, TUBB2A, TUBB2B, TUBB4A, TUBB4B, TUBB6, TYMS, UBE2C, UBE2E3, UBE2S, UBE2T, UCHL1, UGP2, UNG, VAMP2, VDAC3, VEGFA, VIM, VIPR2, VMO1, WIF1, WNT2B, YWHAB, YWHAG, YWHAH, YWHAQ, ZBTB20, ZC2HC1A, ZFHX3, ZFP36, ZNF462, ZNF704, ZNF821, ZWINT

Column: 41467_2023_42371_MOESM6_ESM.xlsx-Supplementary_Table_4-Unnamed_1
Caption: plasticity (ARC, LRRTM3 and BDNF), glial markers (FABP7, OLIG2, GFAP, MLC1) and pluripotency genes (DPPA**4**)  Supplementary Data 4
Genes (300): AADAC, ABCA13, ABCA8, ACAN, ACOT12, ACTL6B, ADAMTS17, ADGRE5, ADGRF4, ADH4, AGMO, AK7, ALX1, AMER3, ANKRD37, ANKUB1, ANXA3, AR, ARC, ATAT1, AVPR2, B3GALT2, B3GAT2, BDNF, BHLHE22, BHLHE23, BPIFB4, BRS3, BTC, C1QL4, C22orf42, CACNA2D3, CAPN13, CARD16, CASQ1, CATSPERB, CCBE1, CCDC68, CFAP157, CFAP161, CFAP57, CFAP73, CFAP74, CLDN23, CLIC6, CLRN1, CNGB1, CNPY1, CNTNAP2, COL21A1, COL9A3, COLEC10, CPA6, CPXM2, CRHR2, CTXND1, CXCL6, CYP4F11, DAW1, DCC, DCDC2, DCHS2, DCT, DCX, DDIT4L, DGKB, DHH, DLGAP1, DNAAF1, DNAAF4, DNAJC22, DPPA4, EBF2, EDN1, EFCC1, ELMOD1, ELOVL2, EMX2, EN2, ENPP2, EPB41L4A, EPYC, FABP7, FAM110C, FBLN2, FGF13, FGF19, FGF20, FIBIN, FNDC7, FOXA2, FOXG1, FRZB, FUT9, FYB2, FZD10, GABRA3, GAD2, GCG, GDF6, GFY, GPHA2, GPR143, GPR50, GPR63, GPR85, GRIA1, GRM8, GSX2, HABP2, HELT, HES3, HOXA10, HOXA11, HOXA13, HOXA5, HOXA6, HOXA9, HOXB9, HOXC10, HOXC11, HOXC12, HOXC13, HOXD10, HOXD11, HOXD13, HOXD3, HOXD4, HOXD8, HOXD9, HSD17B2, HTR2C, IDO1, IDO2, IGF2, IGFBPL1, IGFL3, IGSF11, IQUB, IRX1, IRX2, KCNE5, KCNJ13, KEL, KERA, KLHL4, KRT17, KRT75, LBP, LDHAL6A, LHCGR, LHX4, LOXL3, LOXL4, LRAT, LRRC55, LRRTM3, MAB21L1, MAK, MAL2, MASP1, MATN4, MC4R, MC5R, MCTP2, MEOX2, MIA, MITF, MLC1, MMRN1, MOXD1, MSMP, MT3, MTCL1, MTUS2, MYL10, MYMX, MYO16, MYO3A, MYT1L, NAALAD2, NEUROD4, NKX2-3, NKX6-2, NNAT, NNMT, NRG1, NSG2, NTNG2, ONECUT1, OSBPL10, OTOG, OTOS, P2RY2, P2RY6, PABIR3, PAX1, PAX3, PCDH9, PCDHGA11, PI16, PID1, PIP5K1B, PKHD1, PKHD1L1, PLAU, PLCL1, PLD5, PLPPR5, PMCH, PMEL, POU3F4, POU4F1, POU4F2, POU6F2, PRAC1, PRAC2, PRDM12, PRPH, PRSS3, PRTG, PTGFR, PTH2, PTN, PTPRT, PTPRZ1, PYGO1, RAB11FIP1, RBP4, REG1A, RFPL4B, RGS9BP, RIT2, ROPN1L, RSPH1, RSPO2, S100A2, SCG2, SCUBE1, SGMS2, SHISA3, SIGLEC15, SLC13A5, SLC16A6, SLC22A16, SLC24A3, SLC26A9, SLC4A5, SLC6A20, SLC8A3, SLCO5A1, SLIT1, SLPI, SMCO3, SNX25, SOX1, SOX17, SPAAR, SPP1, ST6GALNAC5, STK17A, STOX1, STRIP2, STXBP5L, SVOP, SYT10, TAC4, TBX5, TBXT, TCF21, TEX11, TFRC, TKTL1, TMEM190, TMEM196, TMEM47, TMT1A, TMT1B, TNFSF11, TNNT3, TRAPPC3L, TRIM36, TRIM9, TRIML2, TRPM1, TRPM3, TSPAN1, TYR, UNCX, USH1C, VIPR2, VWC2L, WDR93, WFDC2, WFDC5, WNT3A, WNT5A, ZNF804B, ZNF860, ZSCAN10
